Source: Rummagene, which extracts columns of genes from supplementary tables. Genes are given as human symbols even where the study used another organism, and not in the table's order.

Genes (5): CD200, CSF1, CX3CL1, IL34, TGFB1
Column: main.nxml-Table_2-Reagent

Genes (5): IL3, IL6, KITLG, TPO, VEGFA
Column: main.nxml-Table_8-Differentiation_stage

Paper: PMC12856185
